Paper: PMC10079291
Source: Rummagene, which extracts columns of genes from supplementary tables. Genes are given as human symbols even where the study used another organism, and not in the table's order.

Column: elife-79380-supp1.docx-0-motif_alt_id
Caption: Pou motifs are found to be the most frequent maternal TF motifs (Figure 2B, **Supplementary file 1**)  Top transcription factor binding motifs detected in HDAC1 peaks at stage 8, 9 and 10 embryos
Genes (22): FOXG1, FOXH1, FOXI1, FOXK1, FOXK2, FOXO6, HOXC11, HOXD12, NFIA, NFIB, NFIC, POU1F1, POU2F1, POU2F2, POU2F3, POU3F1, POU3F2, POU3F3, POU3F4, POU5F1, POU5F1B, ZBTB33

Column: elife-79380-supp1.docx-2-motif_alt_id
Caption: Pou motifs are found to be the most frequent maternal TF motifs (Figure 2B, **Supplementary file 1**)  Top transcription factor binding motifs detected in HDAC1 peaks at stage 8, 9 and 10 embryos
Genes (26): CTCFL, E2F6, EGR1, KLF10, KLF11, KLF12, KLF14, KLF16, KLF2, KLF4, KLF5, KLF7, MAZ, PATZ1, SP1, SP2, SP3, SP5, SP9, TFAP2C, TFDP1, ZIC1, ZIC4, ZNF148, ZNF263, ZNF610
